Gene lists read by software from the paper's tables and supplementary files (Rummagene). Names were converted to human gene symbols, whatever the organism studied; row order is not kept.

Genes (10): AIM2, DDX41, EIF2AK2, IFI16, IFIH1, NLRP3, RIGI, TLR3, TLR9, ZBP1
Column: JCTH-4-151.nxml--PRR
Caption: sensors, RIG-I and MDA5, in the recognition of HBV virus and host defense response (**table 1**)  Nucleic acid sensing by pattern recognition receptors (PRRs) in liver infection and diseasesDDX41dsDNAIFI16DAIAIM2TLR9/TLR3MDA5RIG-INLRP3TLR3PKRTLR9

Paper: PMC4913071
